Source: Rummagene, which extracts columns of genes from supplementary tables. Genes are given as human symbols even where the study used another organism, and not in the table's order.

Genes (8): ARID2 PBRM1 PHF10 SMARCA2 SMARCA4 SMARCC1 SMARCC2 SMARCE1
Column: ijms-23-13670.nxml--Protein_Names
Caption: mostly affected by inactivating mutations, amplification and epigenetic changes also affect CRC coding genes (**Table 4**)  Overview of CRC alterations other than ARID1A in ovarian cancer. OC—ovarian cancer, SCCOHT—small cell ovarian carcinoma, hypercalcemic type, OCCC—Ovarian clear cell carcinoma, HGSOC—High-grade serous ovarian cancerSMARCA4SMARCB1SMARCA2SMARCA1BCL11ADPF1SMARCC1ACTL6ABRD9RSF1CHARC1RBBP4CHD5CHD8CHD4RUVBL1YY1

Paper: PMC9697406
